Paper: PMC3741304
Gene lists read by software from the paper's tables and supplementary files (Rummagene). Names were converted to human gene symbols, whatever the organism studied; row order is not kept.

Column: pone.0066585.s009.xls-Sheet0-Transcription_Regulator
Caption: are present in Tables 7 and 8 and the entire list is available in **Tables S9**  Transcription factors regulating Pak1 targets. (XLS)  Click here for additional data file
Genes (70): AHR, BMI1, BRD7, CBL, CEBPA, CREBBP, CRTC1, CTNNB1, DBP, EPAS1, ESR1, ETS1, ETV5, EZH2, FOXL2, GLI1, HDAC2, HDAC3, HDAC5, HDAC6, HIC1, HIF1A, HMGB1, HOXA5, HTATIP2, IFI16, IRF3, IRF9, JUN, KDM5B, KLF16, KMT2A, MYC, NACC1, NCOR1, NCOR2, NEUROD1, NFATC2, NFKB1, NKX2-1, NR1D1, NR3C1, PHF1, RARB, RARG, RELA, RNF2, RUNX2, SALL2, SIRT1, SMAD1, SMAD3, SMARCA2, SMARCA4, SPDEF, SQSTM1, STAT1, STAT3, SUPT16H, TAF6, TCF21, TEAD1, TFAP2A, THRAP3, TP63, TRIM29, TSG101, VDR, ZFP36, ZNF217

Column: pone.0066585.s010.xls-Sheet0-Transcription_Regulator
Caption: Tables 7 and 8 and the entire list is available in Tables S9 and **S10**  Transcription factors regulating Pak1 influenced DNA damage response genes. (XLS)  Click here for additional data file
Genes (77): AFF4, AR, BRCA1, BRD7, CAVIN1, CBX3, CBX4, CDKN2A, CREBBP, E2F1, E2F3, ENO1, EP300, ERF, ESR1, ESR2, ESRRG, EZH2, FBXW7, FOXM1, FOXO3, FOXO4, GFI1, GMNN, GPS2, GTF2I, HDAC2, HDAC4, HDAC5, HDAC6, HDAC7, HMGB1, HOXA5, HTATIP2, IFI16, IRF9, JUN, KAT5, KLF16, KLF5, KLF6, MDM2, MTA2, NFATC1, NFKB1, NFKB2, NOTCH1, PRDM16, RARB, RB1, RBCK1, RBPJ, RELA, SALL2, SKI, SMAD4, SP1, SP3, SRF, SSBP2, STAT1, STAT3, TADA3, TAF6, TBP, TCF21, TCF4, TCF7L2, TP63, TP73, TRIM29, TSG101, WT1, YEATS4, ZBTB7A, ZFP36, ZNF148
